Gene lists read by software from the paper's tables and supplementary files (Rummagene). Names were converted to human gene symbols, whatever the organism studied; row order is not kept.

Genes (6): AQP4 CDR2 CNTNAP2 KLHL11 LUZP4 MOG
Column: fonc-12-892539.nxml--Antibody
Caption: The most common PNSs caused by OT is anti-NMDAR encephalitis ( **Table 1**)  Ovarian teratoma-related paraneoplastic syndromesGluN1AMPARCASPR2CDR2/CDR2LNeuro-oncological ventral antigenKLHL11AQP4MOG

Genes (5): AQP4 CNTNAP2 GRIN1 KLHL11 MOG
Column: fonc-12-892539.nxml--Antigen
Caption: The most common PNSs caused by OT is anti-NMDAR encephalitis ( **Table 1**)  Ovarian teratoma-related paraneoplastic syndromesGluN1AMPARCASPR2CDR2/CDR2LNeuro-oncological ventral antigenKLHL11AQP4MOG

Paper: PMC9149209
